Paper: PMC9122932 (part 9 of 23)
Gene lists read by software from the paper's tables and supplementary files (Rummagene). Names were converted to human gene symbols, whatever the organism studied; row order is not kept.

Column: 41598_2022_12610_MOESM2_ESM.xlsx-Supplementary_Table_S9-Unnamed_583
Caption: of patients in the BKT cohort are shown in Table 1 and Supplementary Table **S1**  Supplementary Tables
Genes (10): PIDD1, SMARCA2, TNKS, PCM1, BTRC, CHMP2A, HTR1A, AKIRIN2, PSRC1, ZFP36L1

Column: 41598_2022_12610_MOESM2_ESM.xlsx-Supplementary_Table_S9-Unnamed_584
Caption: of patients in the BKT cohort are shown in Table 1 and Supplementary Table **S1**  Supplementary Tables
Genes (9): ZFP36L2, CCND3, PDCD4, MLXIPL, HTR1B, AVPR1A, RAE1, PPP6C, PEA15

Column: 41598_2022_12610_MOESM2_ESM.xlsx-Supplementary_Table_S9-Unnamed_585
Caption: of patients in the BKT cohort are shown in Table 1 and Supplementary Table **S1**  Supplementary Tables
Genes (10): CCNE1, AURKA, MCM10, OFD1, SOD2, SH3GLB1, ACER3, PNPT1, APEX2, HTR2A

Column: 41598_2022_12610_MOESM2_ESM.xlsx-Supplementary_Table_S9-Unnamed_586
Caption: of patients in the BKT cohort are shown in Table 1 and Supplementary Table **S1**  Supplementary Tables
Genes (10): CCNF, AURKC, KLHL22, PCNA, AVPR2, SOX2, UBE2S, HTR2B, EED, PRCC

Column: 41598_2022_12610_MOESM2_ESM.xlsx-Supplementary_Table_S9-Unnamed_587
Caption: of patients in the BKT cohort are shown in Table 1 and Supplementary Table **S1**  Supplementary Tables
Genes (9): SMPD3, ZFYVE19, RIPK1, PRPF19, SOX4, ACVR1, SVIL, DYNC1LI1, TNC

Column: 41598_2022_12610_MOESM2_ESM.xlsx-Supplementary_Table_S9-Unnamed_588
Caption: of patients in the BKT cohort are shown in Table 1 and Supplementary Table **S1**  Supplementary Tables
Genes (10): CRADD, HYAL1, GLI1, SIRPG, SOX9, LSM10, ING4, TRIM36, BTC, CCNG1

Column: 41598_2022_12610_MOESM2_ESM.xlsx-Supplementary_Table_S9-Unnamed_589
Caption: of patients in the BKT cohort are shown in Table 1 and Supplementary Table **S1**  Supplementary Tables
Genes (10): HAUS7, C1QL4, SMPD3, SOX10, CCNG2, MRNIP, CCNB3, SGSM3, ADAM17, CCNK

Column: 41598_2022_12610_MOESM2_ESM.xlsx-Supplementary_Table_S9-Unnamed_590
Caption: of patients in the BKT cohort are shown in Table 1 and Supplementary Table **S1**  Supplementary Tables
Genes (10): PCNT, TMEM119, CNOT12, CDCA7L, BIN1, KAT2B, TAF1, CCNH, PRIM1, SOX11

Column: 41598_2022_12610_MOESM2_ESM.xlsx-Supplementary_Table_S9-Unnamed_591
Caption: of patients in the BKT cohort are shown in Table 1 and Supplementary Table **S1**  Supplementary Tables
Genes (9): BRSK2, CDC14B, CNOT11, CHMP1A, PRKAA1, SPARC, APOBEC1, CDK5R1, HTRA2

Column: 41598_2022_12610_MOESM2_ESM.xlsx-Supplementary_Table_S9-Unnamed_592
Caption: of patients in the BKT cohort are shown in Table 1 and Supplementary Table **S1**  Supplementary Tables
Genes (9): CCAR1, TM4SF5, PRIM2, CDC123, EML4, CDC14A, SPINT1, HERC5, ENPP7

Column: 41598_2022_12610_MOESM2_ESM.xlsx-Supplementary_Table_S9-Unnamed_593
Caption: of patients in the BKT cohort are shown in Table 1 and Supplementary Table **S1**  Supplementary Tables
Genes (10): CDK10, SPN, PRKACA, CECR2, CLEC4G, NAE1, BUB1, NUSAP1, TICRR, PRKCA

Column: 41598_2022_12610_MOESM2_ESM.xlsx-Supplementary_Table_S9-Unnamed_594
Caption: of patients in the BKT cohort are shown in Table 1 and Supplementary Table **S1**  Supplementary Tables
Genes (10): SRF, CAV2, PKIA, GML, PKMYT1, ID1, FOXJ2, CDKL3, BUB1B, CCNB1

Column: 41598_2022_12610_MOESM2_ESM.xlsx-Supplementary_Table_S9-Unnamed_595
Caption: of patients in the BKT cohort are shown in Table 1 and Supplementary Table **S1**  Supplementary Tables
Genes (10): ACVR1B, SLF2, CDK16, PRKCH, BRCA2, TIMELESS, GNAI1, ID2, TERF1, CDK13

Column: 41598_2022_12610_MOESM2_ESM.xlsx-Supplementary_Table_S9-Unnamed_596
Caption: of patients in the BKT cohort are shown in Table 1 and Supplementary Table **S1**  Supplementary Tables
Genes (10): TFDP3, SST, EAPP, TERF2, ID4, GNAI2, PHOX2B, LATS1, CEP72, SSNA1

Column: 41598_2022_12610_MOESM2_ESM.xlsx-Supplementary_Table_S9-Unnamed_597
Caption: of patients in the BKT cohort are shown in Table 1 and Supplementary Table **S1**  Supplementary Tables
Genes (10): SSTR1, TERT, ACER2, CDK17, INTS13, DYNLL1, CNOT9, GNAI3, PRKCI, CCNF

Column: 41598_2022_12610_MOESM2_ESM.xlsx-Supplementary_Table_S9-Unnamed_598
Caption: of patients in the BKT cohort are shown in Table 1 and Supplementary Table **S1**  Supplementary Tables
Genes (10): GOLGA2, IDH2, TP53I13, TFAP4, RXFP3, CCNB2, CHFR, TNKS, SSTR2, BRK1

Column: 41598_2022_12610_MOESM2_ESM.xlsx-Supplementary_Table_S9-Unnamed_599
Caption: of patients in the BKT cohort are shown in Table 1 and Supplementary Table **S1**  Supplementary Tables
Genes (10): SFN, CDK5RAP2, SSTR3, BECN1, PRKD1, TICRR, CCNE2, ATXN1L, TFDP1, CDK18

Column: 41598_2022_12610_MOESM2_ESM.xlsx-Supplementary_Table_S9-Unnamed_600
Caption: of patients in the BKT cohort are shown in Table 1 and Supplementary Table **S1**  Supplementary Tables
Genes (10): TFDP2, SSTR4, WAC, NCCRP1, CTDP1, PRKCQ, PPP2R3B, CDC23, GADD45GIP1, PRKAR2B

Column: 41598_2022_12610_MOESM2_ESM.xlsx-Supplementary_Table_S9-Unnamed_601
Caption: of patients in the BKT cohort are shown in Table 1 and Supplementary Table **S1**  Supplementary Tables
Genes (10): SSTR5, PRAMEF5, PRKCA, DACT1, PRKCZ, GPR3, ANGEL2, ZNF830, PNPT1, TGFA

Column: 41598_2022_12610_MOESM2_ESM.xlsx-Supplementary_Table_S9-Unnamed_602
Caption: of patients in the BKT cohort are shown in Table 1 and Supplementary Table **S1**  Supplementary Tables
Genes (10): TP53, SLFN11, FZR1, GBF1, RIOK2, STAT1, PRAMEF9, LATS1, MAJIN, PRKDC

Column: 41598_2022_12610_MOESM2_ESM.xlsx-Supplementary_Table_S9-Unnamed_603
Caption: of patients in the BKT cohort are shown in Table 1 and Supplementary Table **S1**  Supplementary Tables
Genes (10): PRAMEF10, SLC39A5, STAT3, TP73, RIPK1, CHMP7, MAPK1, TAOK3, PRKCB, TMEM67

Column: 41598_2022_12610_MOESM2_ESM.xlsx-Supplementary_Table_S9-Unnamed_604
Caption: of patients in the BKT cohort are shown in Table 1 and Supplementary Table **S1**  Supplementary Tables
Genes (10): TPR, CRLF3, CRADD, PCID2, CNOT9, STK3, MYDGF, ZW10, CHAMP1, IFIT3

Column: 41598_2022_12610_MOESM2_ESM.xlsx-Supplementary_Table_S9-Unnamed_605
Caption: of patients in the BKT cohort are shown in Table 1 and Supplementary Table **S1**  Supplementary Tables
Genes (10): RAB11A, IFNG, PDE3A, REC114, BUB3, STK4, TTK, ZNF830, CPAP, PDGFC

Column: 41598_2022_12610_MOESM2_ESM.xlsx-Supplementary_Table_S9-Unnamed_606
Caption: of patients in the BKT cohort are shown in Table 1 and Supplementary Table **S1**  Supplementary Tables
Genes (10): APOD, FBXL22, PRKAG2, STK11, TUBA4A, AURKB, PPP2R2D, IQGAP1, SLFN11, MAP2K5

Column: 41598_2022_12610_MOESM2_ESM.xlsx-Supplementary_Table_S9-Unnamed_607
Caption: of patients in the BKT cohort are shown in Table 1 and Supplementary Table **S1**  Supplementary Tables
Genes (10): CHMP4C, PKN2, IGF1, SPHK1, PRL, STRN, TERB1, TUBG1, ANAPC5, ZW10

Column: 41598_2022_12610_MOESM2_ESM.xlsx-Supplementary_Table_S9-Unnamed_608
Caption: of patients in the BKT cohort are shown in Table 1 and Supplementary Table **S1**  Supplementary Tables
Genes (11): BUB3, SULT2B1, KLF4, ACTR10, OPN1MW2, CDC16, APOE, MEIOC, ANAPC7, MAD2L1, PROX1

Column: 41598_2022_12610_MOESM2_ESM.xlsx-Supplementary_Table_S9-Unnamed_609
Caption: of patients in the BKT cohort are shown in Table 1 and Supplementary Table **S1**  Supplementary Tables
Genes (11): UBE2B, LGMN, IGF1R, TRIP13, PBK, KLF9, NAE1, SMAD3, BOD1L2, AURKB, YTHDF2

Column: 41598_2022_12610_MOESM2_ESM.xlsx-Supplementary_Table_S9-Unnamed_610
Caption: of patients in the BKT cohort are shown in Table 1 and Supplementary Table **S1**  Supplementary Tables
Genes (11): HAUS8, CCNB1, PTTG1, HTRA1, TBX5, WDR62, UBE2D1, LCMT1, KMT2E, MAP4, RBPMS2

Column: 41598_2022_12610_MOESM2_ESM.xlsx-Supplementary_Table_S9-Unnamed_611
Caption: of patients in the BKT cohort are shown in Table 1 and Supplementary Table **S1**  Supplementary Tables
Genes (10): PRKDC, CNOT8, IGF2, TRIAP1, PHOX2B, MAX, STRADA, GPER1, PRTN3, UBE2E1

Column: 41598_2022_12610_MOESM2_ESM.xlsx-Supplementary_Table_S9-Unnamed_612
Caption: of patients in the BKT cohort are shown in Table 1 and Supplementary Table **S1**  Supplementary Tables
Genes (11): FASTKD4, RNF212, MCM2, TAOK2, EIF5A2, IGFBP2, ZEB1, CCND2, UBE2E2, RCC2, CHMP5

Column: 41598_2022_12610_MOESM2_ESM.xlsx-Supplementary_Table_S9-Unnamed_613
Caption: of patients in the BKT cohort are shown in Table 1 and Supplementary Table **S1**  Supplementary Tables
Genes (11): KIF4B, NSFL1C, IGFBP3, BTRC, MCM3, CHMP4C, UVRAG, PSMF1, BTG1, SPHK2, GTSE1

Column: 41598_2022_12610_MOESM2_ESM.xlsx-Supplementary_Table_S9-Unnamed_614
Caption: of patients in the BKT cohort are shown in Table 1 and Supplementary Table **S1**  Supplementary Tables
Genes (11): MCM4, NSMCE2, KLF4, WEE1, TEX14, ADAMTS1, DTL, CCND3, IGFBP5, TBX20, BTK

Column: 41598_2022_12610_MOESM2_ESM.xlsx-Supplementary_Table_S9-Unnamed_615
Caption: of patients in the BKT cohort are shown in Table 1 and Supplementary Table **S1**  Supplementary Tables
Genes (11): TRIP13, ANAPC11, IGFBP6, MEPCE, FBXO43, TERT, WNT5A, MCM5, VPS4B, RAB25, CCNE1

Column: 41598_2022_12610_MOESM2_ESM.xlsx-Supplementary_Table_S9-Unnamed_616
Caption: of patients in the BKT cohort are shown in Table 1 and Supplementary Table **S1**  Supplementary Tables
Genes (11): NLRP2B, WNT10B, CD248, LGMN, PDGFB, CNOT8, TFAP2A, IGFBP7, TM4SF5, MCM6, MACROH2A1

Column: 41598_2022_12610_MOESM2_ESM.xlsx-Supplementary_Table_S9-Unnamed_617
Caption: of patients in the BKT cohort are shown in Table 1 and Supplementary Table **S1**  Supplementary Tables
Genes (11): RTN4, XPC, RPRM, MCM7, CEP41, CCN1, LIN9, TICRR, PDGFRB, TFAP2B, TAOK2

Column: 41598_2022_12610_MOESM2_ESM.xlsx-Supplementary_Table_S9-Unnamed_618
Caption: of patients in the BKT cohort are shown in Table 1 and Supplementary Table **S1**  Supplementary Tables
Genes (11): MDM2, GADD45GIP1, XPO1, PELI1, CHMP3, BABAM2, TFAP4, APOH, ASAH2, RPL23, GRK5

Column: 41598_2022_12610_MOESM2_ESM.xlsx-Supplementary_Table_S9-Unnamed_619
Caption: of patients in the BKT cohort are shown in Table 1 and Supplementary Table **S1**  Supplementary Tables
Genes (11): ANK3, GJC2, MYOCD, BCCIP, XRCC3, NR2F2, CDK5RAP1, MDM4, ANGEL2, APP, MAD2L1BP

Column: 41598_2022_12610_MOESM2_ESM.xlsx-Supplementary_Table_S9-Unnamed_620
Caption: of patients in the BKT cohort are shown in Table 1 and Supplementary Table **S1**  Supplementary Tables
Genes (11): CEP135, ZMIZ1, RBPJ, POLE4, MECP2, HECA, TFDP1, NHERF1, LAMTOR2, YWHAE, PKMYT1

Column: 41598_2022_12610_MOESM2_ESM.xlsx-Supplementary_Table_S9-Unnamed_621
Caption: of patients in the BKT cohort are shown in Table 1 and Supplementary Table **S1**  Supplementary Tables
Genes (11): MEN1, TP53INP1, CAB39, SLC39A10, IHH, YWHAG, PSMA1, ESPL1, GIT1, TFF1, USP2

Column: 41598_2022_12610_MOESM2_ESM.xlsx-Supplementary_Table_S9-Unnamed_622
Caption: of patients in the BKT cohort are shown in Table 1 and Supplementary Table **S1**  Supplementary Tables
Genes (11): SELENON, RGCC, MIF, CNOT9, CEP57, IL1A, UIMC1, PSMF1, PSMA2, ZNF16, TGFB1

Column: 41598_2022_12610_MOESM2_ESM.xlsx-Supplementary_Table_S9-Unnamed_623
Caption: of patients in the BKT cohort are shown in Table 1 and Supplementary Table **S1**  Supplementary Tables
Genes (11): MKI67, KNTC1, TGFB1I1, IL1B, SMC3, PSMA3, MCTS1, TMEM8B, PCGF2, MACROH2A1, BAD

Column: 41598_2022_12610_MOESM2_ESM.xlsx-Supplementary_Table_S9-Unnamed_624
Caption: of patients in the BKT cohort are shown in Table 1 and Supplementary Table **S1**  Supplementary Tables
Genes (11): NTMT1, CCP110, PSMA4, MLF1, CLOCK, IL2, TGFB2, PTAFR, ZNF830, ZBTB17, CDK12

Column: 41598_2022_12610_MOESM2_ESM.xlsx-Supplementary_Table_S9-Unnamed_625
Caption: of patients in the BKT cohort are shown in Table 1 and Supplementary Table **S1**  Supplementary Tables
Genes (11): PTEN, MLH1, DLGAP5, BABAM2, RNF112, MAP3K20, SLFN11, HIPK2, TGFB3, IL2RA, PSMA5

Column: 41598_2022_12610_MOESM2_ESM.xlsx-Supplementary_Table_S9-Unnamed_626
Caption: of patients in the BKT cohort are shown in Table 1 and Supplementary Table **S1**  Supplementary Tables
Genes (11): FOXO4, SETD2, CDK14, TGFBR1, PSMA6, FASLG, CKAP5, ZNF207, ZW10, CBX8, KIF20B

Column: 41598_2022_12610_MOESM2_ESM.xlsx-Supplementary_Table_S9-Unnamed_627
Caption: of patients in the BKT cohort are shown in Table 1 and Supplementary Table **S1**  Supplementary Tables
Genes (10): IL3, PGGT1B, TGFBR2, PSMA7, MNAT1, BUB3, BTG2, MAD2L1BP, SFI1, NR3C1

Column: 41598_2022_12610_MOESM2_ESM.xlsx-Supplementary_Table_S9-Unnamed_628
Caption: of patients in the BKT cohort are shown in Table 1 and Supplementary Table **S1**  Supplementary Tables
Genes (11): PIK3C3, CDK1, PSMB1, IL4, TGFBR3, PTGFR, AURKB, MOS, ALMS1, CHMP4A, MDC1

Column: 41598_2022_12610_MOESM2_ESM.xlsx-Supplementary_Table_S9-Unnamed_629
Caption: of patients in the BKT cohort are shown in Table 1 and Supplementary Table **S1**  Supplementary Tables
Genes (11): PTTG1, PIN1, THBS1, TUBA1A, BABAM1, MELK, ESPL1, IL4R, MRE11, PSMB2, PTH

Column: 41598_2022_12610_MOESM2_ESM.xlsx-Supplementary_Table_S9-Unnamed_630
Caption: of patients in the BKT cohort are shown in Table 1 and Supplementary Table **S1**  Supplementary Tables
Genes (10): KNTC1, ZNF655, IL5, TSPO, PKD1, PTGS2, PSMB3, BRD7, PSMD6, CHMP4C

Column: 41598_2022_12610_MOESM2_ESM.xlsx-Supplementary_Table_S9-Unnamed_631
Caption: of patients in the BKT cohort are shown in Table 1 and Supplementary Table **S1**  Supplementary Tables
Genes (11): KLF10, PTHLH, IL5RA, KLF4, SEPTIN7, PSMB4, PKD2, CDK1, BRCC3, RACGAP1, MZT1

Column: 41598_2022_12610_MOESM2_ESM.xlsx-Supplementary_Table_S9-Unnamed_632
Caption: of patients in the BKT cohort are shown in Table 1 and Supplementary Table **S1**  Supplementary Tables
Genes (10): PSMD6, CDC6, EIF2AK4, UHRF1, IL6, PSMB5, TRIP13, TIMP2, FSD1, PKHD1

Column: 41598_2022_12610_MOESM2_ESM.xlsx-Supplementary_Table_S9-Unnamed_633
Caption: of patients in the BKT cohort are shown in Table 1 and Supplementary Table **S1**  Supplementary Tables
Genes (9): PSMB6, CDC20, IL6R, HAUS8, TLR2, MAGI2, HMGN5, PLAGL1, GSPT1

Column: 41598_2022_12610_MOESM2_ESM.xlsx-Supplementary_Table_S9-Unnamed_634
Caption: of patients in the BKT cohort are shown in Table 1 and Supplementary Table **S1**  Supplementary Tables
Genes (9): CNOT8, CDC5L, NR2E1, KIF14, PSMB7, IL6ST, HAUS3, PLK1, MSH6

Column: 41598_2022_12610_MOESM2_ESM.xlsx-Supplementary_Table_S9-Unnamed_635
Caption: of patients in the BKT cohort are shown in Table 1 and Supplementary Table **S1**  Supplementary Tables
Genes (9): PAGR1, PSMB8, PLRG1, TAOK2, SEPTIN7, GTF2H1, CDC25A, TNF, IL7

Column: 41598_2022_12610_MOESM2_ESM.xlsx-Supplementary_Table_S9-Unnamed_636
Caption: of patients in the BKT cohort are shown in Table 1 and Supplementary Table **S1**  Supplementary Tables
Genes (10): PRKAG3, NHERF1, IL7R, PSMB9, TNFAIP3, CDC25B, OR2A4, CDC6, TMOD3, BIRC6

Column: 41598_2022_12610_MOESM2_ESM.xlsx-Supplementary_Table_S9-Unnamed_637
Caption: of patients in the BKT cohort are shown in Table 1 and Supplementary Table **S1**  Supplementary Tables
Genes (10): NCAPH2, MSH2, CDC73, TP53, PML, CD28, CXCL8, PSMG2, CDC25C, CDC20

Column: 41598_2022_12610_MOESM2_ESM.xlsx-Supplementary_Table_S9-Unnamed_638
Caption: of patients in the BKT cohort are shown in Table 1 and Supplementary Table **S1**  Supplementary Tables
Genes (10): IL9, WNT4, CDC25C, MSH3, ANAPC2, CDC27, PSMB10, TP73, PSMF1, CEP97

Column: 41598_2022_12610_MOESM2_ESM.xlsx-Supplementary_Table_S9-Unnamed_639
Caption: of patients in the BKT cohort are shown in Table 1 and Supplementary Table **S1**  Supplementary Tables
Genes (11): TPM1, CXCR2, RBX1, PTH1R, MSH4, CNOT7, KIF15, RNASEH2B, ADAMTS1, ANLN, CDC34

Column: 41598_2022_12610_MOESM2_ESM.xlsx-Supplementary_Table_S9-Unnamed_640
Caption: of patients in the BKT cohort are shown in Table 1 and Supplementary Table **S1**  Supplementary Tables
Genes (10): AQP1, PSMC1, MSH5, THOC1, FBXW5, TSC1, RBX1, MCPH1, VPS4B, PSMC3IP

Column: 41598_2022_12610_MOESM2_ESM.xlsx-Supplementary_Table_S9-Unnamed_641
Caption: of patients in the BKT cohort are shown in Table 1 and Supplementary Table **S1**  Supplementary Tables
Genes (8): GPSM2, MSX1, IL9R, MACROH2A1, E2F8, ETAA1, TSC2, PSMC2

Column: 41598_2022_12610_MOESM2_ESM.xlsx-Supplementary_Table_S9-Unnamed_642
Caption: of patients in the BKT cohort are shown in Table 1 and Supplementary Table **S1**  Supplementary Tables
Genes (8): CEP41, IL10, FBXO31, PSMC3, MSX2, TSG101, SPIN2A, SAC3D1

Column: 41598_2022_12610_MOESM2_ESM.xlsx-Supplementary_Table_S9-Unnamed_643
Caption: of patients in the BKT cohort are shown in Table 1 and Supplementary Table **S1**  Supplementary Tables
Genes (9): NLE1, KIF20B, EHMT1, IL11, PTK2, TYROBP, PDXP, MUC1, GPR132

Column: 41598_2022_12610_MOESM2_ESM.xlsx-Supplementary_Table_S9-Unnamed_644
Caption: of patients in the BKT cohort are shown in Table 1 and Supplementary Table **S1**  Supplementary Tables
Genes (9): TRIM37, IL11RA, CNOT6, MAD2L1BP, RPA4, ATR, CSPP1, PSMC4, SCGB1A1

Column: 41598_2022_12610_MOESM2_ESM.xlsx-Supplementary_Table_S9-Unnamed_645
Caption: of patients in the BKT cohort are shown in Table 1 and Supplementary Table **S1**  Supplementary Tables
Genes (9): MTA3, MYBL1, IL12A, MDC1, ANAPC4, UMOD, NEK11, PSMC5, POU4F1

Column: 41598_2022_12610_MOESM2_ESM.xlsx-Supplementary_Table_S9-Unnamed_646
Caption: of patients in the BKT cohort are shown in Table 1 and Supplementary Table **S1**  Supplementary Tables
Genes (9): VDR, DNMT3L, RPTOR, PSMC6, IL12B, ATRX, BORA, CEP135, MYBL2

Column: 41598_2022_12610_MOESM2_ESM.xlsx-Supplementary_Table_S9-Unnamed_647
Caption: of patients in the BKT cohort are shown in Table 1 and Supplementary Table **S1**  Supplementary Tables
Genes (9): VHL, INO80, DISP3, IL12RB1, MYC, MAP9, SERTAD1, PCBP4, ESPL1

Column: 41598_2022_12610_MOESM2_ESM.xlsx-Supplementary_Table_S9-Unnamed_648
Caption: of patients in the BKT cohort are shown in Table 1 and Supplementary Table **S1**  Supplementary Tables
Genes (9): PSMD1, CCNJ, IL12RB2, ATAD5, DONSON, MYH9, VIP, WDR48, CEP57

Column: 41598_2022_12610_MOESM2_ESM.xlsx-Supplementary_Table_S9-Unnamed_649
Caption: of patients in the BKT cohort are shown in Table 1 and Supplementary Table **S1**  Supplementary Tables
Genes (9): IL13, MYH10, SLC2A8, PSMD2, KNTC1, CEP76, VIPR2, PAF1, JCAD

Column: 41598_2022_12610_MOESM2_ESM.xlsx-Supplementary_Table_S9-Unnamed_650
Caption: of patients in the BKT cohort are shown in Table 1 and Supplementary Table **S1**  Supplementary Tables
Genes (9): CCP110, MAP10, JADE1, NOP53, ZFHX3, IL15, WARS1, PSMD3, PTN

Column: 41598_2022_12610_MOESM2_ESM.xlsx-Supplementary_Table_S9-Unnamed_651
Caption: of patients in the BKT cohort are shown in Table 1 and Supplementary Table **S1**  Supplementary Tables
Genes (9): TNFRSF9, MYOG, CIP2A, DLGAP5, BACH1, ANKRD53, MED1, WNT5A, ANXA1

Column: 41598_2022_12610_MOESM2_ESM.xlsx-Supplementary_Table_S9-Unnamed_652
Caption: of patients in the BKT cohort are shown in Table 1 and Supplementary Table **S1**  Supplementary Tables
Genes (9): IL18, CKAP5, H2AX, PHC3, GPAM, PPP1R12A, BTG4, PSMD4, WNT10B

Column: 41598_2022_12610_MOESM2_ESM.xlsx-Supplementary_Table_S9-Unnamed_653
Caption: of patients in the BKT cohort are shown in Table 1 and Supplementary Table **S1**  Supplementary Tables
Genes (9): PPP1R12B, CALM1, HCFC1, ILK, PTPN6, WNT11, SFI1, PSMD5, HAUS6

Column: 41598_2022_12610_MOESM2_ESM.xlsx-Supplementary_Table_S9-Unnamed_654
Caption: of patients in the BKT cohort are shown in Table 1 and Supplementary Table **S1**  Supplementary Tables
Genes (9): WNT9A, ZP4, NDE1, IDO1, NASP, CTC1, CUL7, HTT, PSMD7

Column: 41598_2022_12610_MOESM2_ESM.xlsx-Supplementary_Table_S9-Unnamed_655
Caption: of patients in the BKT cohort are shown in Table 1 and Supplementary Table **S1**  Supplementary Tables
Genes (9): WT1, CHMP1B, ING1, PTPRC, DBF4B, CDK1, FBXL12, NUBP1, HELLS

Column: 41598_2022_12610_MOESM2_ESM.xlsx-Supplementary_Table_S9-Unnamed_656
Caption: of patients in the BKT cohort are shown in Table 1 and Supplementary Table **S1**  Supplementary Tables
Genes (9): HGF, NBN, NSUN2, XDH, MYO19, PTPRN, ING2, PSMD6, PSMD8

Column: 41598_2022_12610_MOESM2_ESM.xlsx-Supplementary_Table_S9-Unnamed_657
Caption: of patients in the BKT cohort are shown in Table 1 and Supplementary Table **S1**  Supplementary Tables
Genes (9): PURA, SF1, ATM, INHA, CEP290, SPDL1, PIK3R4, MAGI2, PSMD9

Column: 41598_2022_12610_MOESM2_ESM.xlsx-Supplementary_Table_S9-Unnamed_658
Caption: of patients in the BKT cohort are shown in Table 1 and Supplementary Table **S1**  Supplementary Tables
Genes (9): RPRD1B, DRG1, HAUS4, ZBTB16, PSMD10, HHEX, INHBA, SEPTIN7, CEP63

Column: 41598_2022_12610_MOESM2_ESM.xlsx-Supplementary_Table_S9-Unnamed_659
Caption: of patients in the BKT cohort are shown in Table 1 and Supplementary Table **S1**  Supplementary Tables
Genes (9): CDC6, SEPTIN2, PPM1A, SELENOK, CXCL10, CDK5RAP3, GJC2, ANXA11, ZBTB17

Column: 41598_2022_12610_MOESM2_ESM.xlsx-Supplementary_Table_S9-Unnamed_660
Caption: of patients in the BKT cohort are shown in Table 1 and Supplementary Table **S1**  Supplementary Tables
Genes (9): DDR1, PPM1G, SINHCAF, EPC1, CDC20, HLA-G, PSMD11, NEK2, INS

Column: 41598_2022_12610_MOESM2_ESM.xlsx-Supplementary_Table_S9-Unnamed_661
Caption: of patients in the BKT cohort are shown in Table 1 and Supplementary Table **S1**  Supplementary Tables
Genes (9): INPP5D, BTG2, RAC2, CEP70, NEUROD1, TIPIN, KIF14, PSMD12, HMMR

Column: 41598_2022_12610_MOESM2_ESM.xlsx-Supplementary_Table_S9-Unnamed_662
Caption: of patients in the BKT cohort are shown in Table 1 and Supplementary Table **S1**  Supplementary Tables
Genes (9): CDC25A, IL21, INPPL1, NR4A1, FZD5, CALM2, PINX1, PSMD13, NEUROG1

Column: 41598_2022_12610_MOESM2_ESM.xlsx-Supplementary_Table_S9-Unnamed_663
Caption: of patients in the BKT cohort are shown in Table 1 and Supplementary Table **S1**  Supplementary Tables
Genes (9): FOXA1, CDC25B, PSME1, NFE2L1, AURKAIP1, RARA, CALM3, SCG2, INSL4

Column: 41598_2022_12610_MOESM2_ESM.xlsx-Supplementary_Table_S9-Unnamed_664
Caption: of patients in the BKT cohort are shown in Table 1 and Supplementary Table **S1**  Supplementary Tables
Genes (9): WDR77, APAF1, CDC25C, NKX3-1, INSM1, RARG, LAMTOR1, PSME2, TAS1R2

Column: 41598_2022_12610_MOESM2_ESM.xlsx-Supplementary_Table_S9-Unnamed_665
Caption: of patients in the BKT cohort are shown in Table 1 and Supplementary Table **S1**  Supplementary Tables
Genes (9): LST1, PTCH1, CCND1, CDC27, PHIP, INSR, HMGA2, C14orf39, CNOT2

Column: 41598_2022_12610_MOESM2_ESM.xlsx-Supplementary_Table_S9-Unnamed_666
Caption: of patients in the BKT cohort are shown in Table 1 and Supplementary Table **S1**  Supplementary Tables
Genes (9): PTEN, CDC73, CNOT3, BCL2, CALR, PDX1, RBX1, USP47, HNRNPU

Column: 41598_2022_12610_MOESM2_ESM.xlsx-Supplementary_Table_S9-Unnamed_667
Caption: of patients in the BKT cohort are shown in Table 1 and Supplementary Table **S1**  Supplementary Tables
Genes (9): SACK1D, REG1A, ZWILCH, CNOT4, KAT14, AKIRIN1, APBB1, IRAK1, CDC42

Column: 41598_2022_12610_MOESM2_ESM.xlsx-Supplementary_Table_S9-Unnamed_668
Caption: of patients in the BKT cohort are shown in Table 1 and Supplementary Table **S1**  Supplementary Tables
Genes (8): PIWIL2, TTYH1, APBB2, REG1B, NOTCH1, AIMP2, IRF1, CDT1

Column: 41598_2022_12610_MOESM2_ESM.xlsx-Supplementary_Table_S9-Unnamed_669
Caption: of patients in the BKT cohort are shown in Table 1 and Supplementary Table **S1**  Supplementary Tables
Genes (8): TMEM14B, RELA, IRF6, VTCN1, APC, NOTCH2, DHFR, CEP192

Column: 41598_2022_12610_MOESM2_ESM.xlsx-Supplementary_Table_S9-Unnamed_670
Caption: of patients in the BKT cohort are shown in Table 1 and Supplementary Table **S1**  Supplementary Tables
Genes (7): PPP1R10, CLMN, BCL2L1, IRS1, NPAT, HPGD, MED25

Column: 41598_2022_12610_MOESM2_ESM.xlsx-Supplementary_Table_S9-Unnamed_671
Caption: of patients in the BKT cohort are shown in Table 1 and Supplementary Table **S1**  Supplementary Tables
Genes (8): HRAS, AR, BCL6, SPC25, SMC1A, GGNBP2, HAUS2, NPM1

Column: 41598_2022_12610_MOESM2_ESM.xlsx-Supplementary_Table_S9-Unnamed_672
Caption: of patients in the BKT cohort are shown in Table 1 and Supplementary Table **S1**  Supplementary Tables
Genes (7): IFT74, HPSE2, THAP1, NAA10, ISL1, NUMA1, PRMT2

Column: 41598_2022_12610_MOESM2_ESM.xlsx-Supplementary_Table_S9-Unnamed_673
Caption: of patients in the BKT cohort are shown in Table 1 and Supplementary Table **S1**  Supplementary Tables
Genes (7): FUZ, PRMT1, AXIN2, ATP2B4, RFWD3, ITGA1, PROK2

Column: 41598_2022_12610_MOESM2_ESM.xlsx-Supplementary_Table_S9-Unnamed_674
Caption: of patients in the BKT cohort are shown in Table 1 and Supplementary Table **S1**  Supplementary Tables
Genes (6): CDC7, RPS3, PPP2R1A, PDCD1LG2, ITGA2, APEX1

Column: 41598_2022_12610_MOESM2_ESM.xlsx-Supplementary_Table_S9-Unnamed_675
Caption: of patients in the BKT cohort are shown in Table 1 and Supplementary Table **S1**  Supplementary Tables
Genes (7): YY1AP1, RPS4X, HES1, FOSL1, ITGA4, WEE2, CDC45

Column: 41598_2022_12610_MOESM2_ESM.xlsx-Supplementary_Table_S9-Unnamed_676
Caption: of patients in the BKT cohort are shown in Table 1 and Supplementary Table **S1**  Supplementary Tables
Genes (7): NDFIP1, ITGAV, ODF2, FZD9, PPP2R5B, BIRC2, RPS6KB1

Column: 41598_2022_12610_MOESM2_ESM.xlsx-Supplementary_Table_S9-Unnamed_677
Caption: of patients in the BKT cohort are shown in Table 1 and Supplementary Table **S1**  Supplementary Tables
Genes (7): WRAP73, GFI1B, RPS9, ITGAX, COL18A1, HSF1, FBXW7

Column: 41598_2022_12610_MOESM2_ESM.xlsx-Supplementary_Table_S9-Unnamed_678
Caption: of patients in the BKT cohort are shown in Table 1 and Supplementary Table **S1**  Supplementary Tables
Genes (7): MED25, FBXL8, CASP2, RPS15A, ITGB1, ORC1, HSPA1A

Column: 41598_2022_12610_MOESM2_ESM.xlsx-Supplementary_Table_S9-Unnamed_679
Caption: of patients in the BKT cohort are shown in Table 1 and Supplementary Table **S1**  Supplementary Tables
Genes (8): PIDD1, GDF5, CNOT6, ITGB3, RHNO1, ORC2, RREB1, HSPA1B

Column: 41598_2022_12610_MOESM2_ESM.xlsx-Supplementary_Table_S9-Unnamed_680
Caption: of patients in the BKT cohort are shown in Table 1 and Supplementary Table **S1**  Supplementary Tables
Genes (8): ORC4, S100A6, JAG2, HSPA2, L3MBTL2, RBM10, MTA3, STRADB

Column: 41598_2022_12610_MOESM2_ESM.xlsx-Supplementary_Table_S9-Unnamed_681
Caption: of patients in the BKT cohort are shown in Table 1 and Supplementary Table **S1**  Supplementary Tables
Genes (8): ORC5, JAK2, MAD1L1, BIRC5, CAMK2N1, AXIN2, S100A13, HECW2

Column: 41598_2022_12610_MOESM2_ESM.xlsx-Supplementary_Table_S9-Unnamed_682
Caption: of patients in the BKT cohort are shown in Table 1 and Supplementary Table **S1**  Supplementary Tables
Genes (8): PRCC, BAP1, JAK3, CCDC8, HSP90AA1, S100B, RPTOR, OVOL1

Column: 41598_2022_12610_MOESM2_ESM.xlsx-Supplementary_Table_S9-Unnamed_683
Caption: of patients in the BKT cohort are shown in Table 1 and Supplementary Table **S1**  Supplementary Tables
Genes (8): JARID2, HORMAD1, TAOK1, H2AC6, TSPAN31, PAFAH1B1, HSP90AB1, SMPD3

Column: 41598_2022_12610_MOESM2_ESM.xlsx-Supplementary_Table_S9-Unnamed_684
Caption: of patients in the BKT cohort are shown in Table 1 and Supplementary Table **S1**  Supplementary Tables
Genes (8): CEP126, HUS1, JUN, TRIM36, SYCP3, RAB6C, H2AC4, SERPINB3

Column: 41598_2022_12610_MOESM2_ESM.xlsx-Supplementary_Table_S9-Unnamed_685
Caption: of patients in the BKT cohort are shown in Table 1 and Supplementary Table **S1**  Supplementary Tables
Genes (8): EPPK1, JUP, HAUS7, PAX6, USP29, HYAL1, CLEC11A, UXT

Column: 41598_2022_12610_MOESM2_ESM.xlsx-Supplementary_Table_S9-Unnamed_686
Caption: of patients in the BKT cohort are shown in Table 1 and Supplementary Table **S1**  Supplementary Tables
Genes (7): CNOT11, RASSF5, TAS2R13, USP37, SCN5A, KARS1, USP44

Column: 41598_2022_12610_MOESM2_ESM.xlsx-Supplementary_Table_S9-Unnamed_687
Caption: of patients in the BKT cohort are shown in Table 1 and Supplementary Table **S1**  Supplementary Tables
Genes (8): PRKAA1, PTPN3, CCL5, NANOS2, AREG, PARD6A, PCGF6, SOX7

Column: 41598_2022_12610_MOESM2_ESM.xlsx-Supplementary_Table_S9-Unnamed_688
Caption: of patients in the BKT cohort are shown in Table 1 and Supplementary Table **S1**  Supplementary Tables
Genes (8): PRKAA2, KCNA5, CEP78, PBX1, CCL11, CASP3, PTPN6, BRINP3
